Paper: PMC11150407 (part 18 of 37)
Gene lists read by software from the paper's tables and supplementary files (Rummagene). Names were converted to human gene symbols, whatever the organism studied; row order is not kept.

Column: 41467_2024_48953_MOESM6_ESM.xlsx-Table_S3-4-Unnamed_233
Genes (10): ARRB2, BMP5, BMPR2, GRIA4, HLA-DOB, IL6R, IRAK4, ITGA4, OR2A12, SP1

Column: 41467_2024_48953_MOESM6_ESM.xlsx-Table_S3-4-Unnamed_234
Genes (10): ABCB1, CBL, CDK6, IFNA21, IL5, ITGA3, NPY5R, OR9G9, TGFBR1, ZNF786

Column: 41467_2024_48953_MOESM6_ESM.xlsx-Table_S3-4-Unnamed_235
Genes (9): CYTH4, EIF2AK2, HTR1F, IFNE, ITGA1, OR4D11, PIK3CB, TNFRSF1A, ZNF665

Column: 41467_2024_48953_MOESM6_ESM.xlsx-Table_S3-4-Unnamed_236
Genes (10): ANGPT4, AVPR2, CYTH3, IL4, ITGA2, OR4D10, PIK3CA, SHC4, TGFBR2, ZNF302

Column: 41467_2024_48953_MOESM6_ESM.xlsx-Table_S3-4-Unnamed_237
Genes (10): AXIN2, BMP4, CDK4, HSP90AA1, HTR1D, OR2Z1, PPP5C, PSD3, SHC1, ZNF544

Column: 41467_2024_48953_MOESM6_ESM.xlsx-Table_S3-4-Unnamed_238
Genes (9): ANGPT2, ARRB1, HTR1E, IL3RA, OR6A2, PPP2R5C, RASA1, TNFRSF21, ZNF543

Column: 41467_2024_48953_MOESM6_ESM.xlsx-Table_S3-4-Unnamed_239
Genes (9): AXIN1, CDK2, GH2, HTR1B, ITGA5, OR7C2, PSD2, RASA2, ZNF785

Column: 41467_2024_48953_MOESM6_ESM.xlsx-Table_S3-4-Unnamed_240
Genes (9): BCL2, IL7, LAMB4, NF1, OPRM1, OR9G4, PPP2R5B, PSD4, ZIM3

Column: 41467_2024_48953_MOESM6_ESM.xlsx-Table_S3-4-Unnamed_241
Genes (9): BMP3, HLA-DOA, ITGA6, LAMB2, LAMB3, OR2A14, SOS2, SSTR1, VPS36

Column: 41467_2024_48953_MOESM6_ESM.xlsx-Table_S3-4-Unnamed_242
Genes (9): BMP2, ITGA4, OR7C1, PPP2R5E, SOS1, SOS2, SSTR2, VPS35, ZNF300

Column: 41467_2024_48953_MOESM6_ESM.xlsx-Table_S3-4-Unnamed_243
Genes (10): ANGPT1, CYTH2, HTR1A, IL6, NFE2L2, OR9G1, PIK3R2, PPP2R5D, RASGRF1, ZNF420

Column: 41467_2024_48953_MOESM6_ESM.xlsx-Table_S3-4-Unnamed_244
Genes (9): ALK, BDNF, CYTH1, IL9, LAMB1, OR52J3, SSTR3, TRADD, ZNF783

Column: 41467_2024_48953_MOESM6_ESM.xlsx-Table_S3-4-Unnamed_245
Genes (8): IL3RA, ITGA3, PDE1C, RASGRF2, SOS1, SSTR4, TNFRSF1A, ZNF662

Column: 41467_2024_48953_MOESM6_ESM.xlsx-Table_S3-4-Unnamed_246
Genes (8): DUSP16, IFNA13, IFNG, ITGA2, KNG1, PDE1B, PPP2R5A, PYY

Column: 41467_2024_48953_MOESM6_ESM.xlsx-Table_S3-4-Unnamed_247
Genes (8): DVL1, EIF2B5, HSPB1, IL9R, PDE1A, PPP2R5C, SSTR5, WNT16

Column: 41467_2024_48953_MOESM6_ESM.xlsx-Table_S3-4-Unnamed_248
Genes (8): DVL2, GH1, IRF1, OR10R2, PPP2R5B, STK3, XCL2, ZNF540

Column: 41467_2024_48953_MOESM6_ESM.xlsx-Table_S3-4-Unnamed_249
Genes (7): DVL3, IFNK, KISS1, LAMB2, RBL1, STK4, ZNF782

Column: 41467_2024_48953_MOESM6_ESM.xlsx-Table_S3-4-Unnamed_250
Genes (8): DUSP10, GH2, IFNA14, OR10S1, PPP2R5E, RALGDS, RBL2, TNFRSF25

Column: 41467_2024_48953_MOESM6_ESM.xlsx-Table_S3-4-Unnamed_251
Genes (8): ADORA2B, BMPR1A, CDK6, EIF2B4, ERBB4, PDE2A, PLEKHG5, PPP2R5D

Column: 41467_2024_48953_MOESM6_ESM.xlsx-Table_S3-4-Unnamed_252
Genes (9): ADORA2A, BMPR1B, EIF2B3, ERBB2, LAMB1, MKNK1, NTRK1, OR2Y1, PIK3CB

Column: 41467_2024_48953_MOESM6_ESM.xlsx-Table_S3-4-Unnamed_253
Genes (9): CHUK, EDA, ERBB3, G6PC2, IFNA16, MKNK2, OR8D4, PIK3CA, UCN

Column: 41467_2024_48953_MOESM6_ESM.xlsx-Table_S3-4-Unnamed_254
Genes (9): ARNT, CASP3, CDK4, CXCL8, ERBB2, IFNA17, LTB4R, OR8D2, PPP2R5A

Column: 41467_2024_48953_MOESM6_ESM.xlsx-Table_S3-4-Unnamed_255
Genes (8): BMPR2, IL3, IRAK1, IRF3, MTOR, NPY4R, OR8D1, ZFP69B

Column: 41467_2024_48953_MOESM6_ESM.xlsx-Table_S3-4-Unnamed_256
Genes (8): CDC42, CXCL9, ERBB3, GH1, GLP1R, ITGA9, OR4D2, TRAF3

Column: 41467_2024_48953_MOESM6_ESM.xlsx-Table_S3-4-Unnamed_257
Genes (9): CASP3, CCL3L1, CDK2, IL2, OR4D1, RAD51, TRAF2, TRH, WNT3

Column: 41467_2024_48953_MOESM6_ESM.xlsx-Table_S3-4-Unnamed_258
Genes (9): BMP10, HTR2C, IL2RA, IL4, ITGA8, MCL1, NFKB1, NTRK2, OR5F1

Column: 41467_2024_48953_MOESM6_ESM.xlsx-Table_S3-4-Unnamed_259
Genes (8): CCL3L3, GH2, GNG13, HTR2A, IL2RB, IRF9, MYD88, NTRK1

Column: 41467_2024_48953_MOESM6_ESM.xlsx-Table_S3-4-Unnamed_260
Genes (8): CHUK, CXCL2, HTR2B, IL7, ITGA7, MET, OR10Z1, TRAF5

Column: 41467_2024_48953_MOESM6_ESM.xlsx-Table_S3-4-Unnamed_261
Genes (8): CRK, CXCL1, G6PC3, ITGA6, NGF, OR52R1, OXT, RHEB

Column: 41467_2024_48953_MOESM6_ESM.xlsx-Table_S3-4-Unnamed_262
Genes (8): ADRA1D, CDC42, CEBPA, CXCL3, IL6, OR4A15, SOS2, ZNF419

Column: 41467_2024_48953_MOESM6_ESM.xlsx-Table_S3-4-Unnamed_263
Genes (8): BMP15, ITGB1, OPRL1, OR4C6, PPM1A, RBL2, SOS1, TRAF6

Column: 41467_2024_48953_MOESM6_ESM.xlsx-Table_S3-4-Unnamed_264
Genes (8): ADRA1B, CDK6, CXCL6, GSK3B, HDAC1, OR4C5, PPM1B, ZNF418

Column: 41467_2024_48953_MOESM6_ESM.xlsx-Table_S3-4-Unnamed_265
Genes (8): ADRA1A, BCL2L1, CXCL5, DDIT3, FLT3, OR3A3, PIK3CB, TRADD

Column: 41467_2024_48953_MOESM6_ESM.xlsx-Table_S3-4-Unnamed_266
Genes (8): GHR, HSP90AB1, KNG1, LAMC1, MET, OR4A16, PIK3CA, ZNF417

Column: 41467_2024_48953_MOESM6_ESM.xlsx-Table_S3-4-Unnamed_267
Genes (8): CDK4, CRK, GHR, HDAC2, OR4C3, THPO, UBR4, ZNF416

Column: 41467_2024_48953_MOESM6_ESM.xlsx-Table_S3-4-Unnamed_268
Genes (9): FLT4, IL3RA, KRAS, LAMC3, MTOR, OR3A2, P2RY8, TNFRSF17, ZNF658

Column: 41467_2024_48953_MOESM6_ESM.xlsx-Table_S3-4-Unnamed_269
Genes (8): FLT1, HRH2, ITGA9, OR14A2, PIK3R3, PTEN, TNFRSF18, ZNF778

Column: 41467_2024_48953_MOESM6_ESM.xlsx-Table_S3-4-Unnamed_270
Genes (8): AMH, CDK2, FLT3, GUCY2D, LAMC2, P2RY6, PIK3CD, ZNF415

Column: 41467_2024_48953_MOESM6_ESM.xlsx-Table_S3-4-Unnamed_271
Genes (8): BCL2, CHD4, EDNRA, FLT4, HRH1, OR3A1, TNFRSF14, ZNF777

Column: 41467_2024_48953_MOESM6_ESM.xlsx-Table_S3-4-Unnamed_272
Genes (9): DDIT4, EDNRB, IL15RA, ITGA8, OR8K5, PIK3R2, SRF, TBXA2R, ZNF534

Column: 41467_2024_48953_MOESM6_ESM.xlsx-Table_S3-4-Unnamed_273
Genes (8): ARRB2, BAK1, BIRC2, HRH4, ITGA7, NGF, OR8K3, WNT6

Column: 41467_2024_48953_MOESM6_ESM.xlsx-Table_S3-4-Unnamed_274
Genes (8): CASP8, EPOR, IFNAR1, INS, ITGA6, ITGAV, NPBWR1, OR8K1

Column: 41467_2024_48953_MOESM6_ESM.xlsx-Table_S3-4-Unnamed_275
Genes (8): BIRC3, HRH3, LTBR, OR4C46, RPS6KA5, RUNX1, SOS2, WNT11

Column: 41467_2024_48953_MOESM6_ESM.xlsx-Table_S3-4-Unnamed_276
Genes (8): CACNG7, DVL1, EIF4E2, IFNA10, IL2RA, OR4C45, P2RY4, PML

Column: 41467_2024_48953_MOESM6_ESM.xlsx-Table_S3-4-Unnamed_277
Genes (9): BDKRB1, CACNG8, DVL2, IFNAR2, IL2RB, MAPK10, OR5AN1, SOS1, SPRY2

Column: 41467_2024_48953_MOESM6_ESM.xlsx-Table_S3-4-Unnamed_278
Genes (9): APC, DVL3, LTB, MET, NPBWR2, OR4B1, RPS6KA4, YWHAG, ZNF773

Column: 41467_2024_48953_MOESM6_ESM.xlsx-Table_S3-4-Unnamed_279
Genes (9): CASP3, CRK, EIF4B, IL23A, LTA, MAPK9, OR8J3, P2RY2, ZNF530

Column: 41467_2024_48953_MOESM6_ESM.xlsx-Table_S3-4-Unnamed_280
Genes (8): ACKR4, GSK3B, LPAR6, OR6F1, P2RY1, RPS6KA6, WNT1, ZNF772

Column: 41467_2024_48953_MOESM6_ESM.xlsx-Table_S3-4-Unnamed_281
Genes (8): ACKR3, BDKRB2, CALM2, MAPK8, OR8J1, WNT2, YWHAE, ZNF891

Column: 41467_2024_48953_MOESM6_ESM.xlsx-Table_S3-4-Unnamed_282
Genes (9): CALM3, CX3CR1, EIF4EBP1, KRAS, OR51M1, RPS6KA1, TAC4, WNT3, YWHAB

Column: 41467_2024_48953_MOESM6_ESM.xlsx-Table_S3-4-Unnamed_283
Genes (8): ACVR1C, ANO2, ARRB1, DRD1, FASLG, PIK3R5, TP53, WNT4

Column: 41467_2024_48953_MOESM6_ESM.xlsx-Table_S3-4-Unnamed_284
Genes (9): ACVR1B, CALM1, DRD2, GNA12, LAMC1, OR10X1, RECK, TBP, ZFP57

Column: 41467_2024_48953_MOESM6_ESM.xlsx-Table_S3-4-Unnamed_285
Genes (9): EPAS1, HDAC4, LAMC3, MAGI1, OR4A5, RPS6KA3, TAC3, TNFSF13B, ZNF529

Column: 41467_2024_48953_MOESM6_ESM.xlsx-Table_S3-4-Unnamed_286
Genes (9): CALML6, DRD3, HDAC1, IL33R, OR5C1, PIK3R3, RPS6KA2, TCF7L2, ZNF528

Column: 41467_2024_48953_MOESM6_ESM.xlsx-Table_S3-4-Unnamed_287
Genes (9): IL36R, ITGB3, KEAP1, LAMC2, MAPK3, OR7G3, TAC1, TCF7L1, ZNF649

Column: 41467_2024_48953_MOESM6_ESM.xlsx-Table_S3-4-Unnamed_288
Genes (9): CACNG1, CCL8, DRD4, LRP6, OR7G2, PIK3R2, PTEN, VWF, ZNF527

Column: 41467_2024_48953_MOESM6_ESM.xlsx-Table_S3-4-Unnamed_289
Genes (9): CALML3, CCL7, CHUK, DRD5, MAPK1, OR8I2, PIK3R6, THBS1, ZNF768

Column: 41467_2024_48953_MOESM6_ESM.xlsx-Table_S3-4-Unnamed_290
Genes (8): CACNG2, CCL5, GHR, LRP5, OR7G1, PPP2R3A, PRLHR, ZNF404

Column: 41467_2024_48953_MOESM6_ESM.xlsx-Table_S3-4-Unnamed_291
Genes (9): CACNG3, CALML4, CASP9, CCL4, LHCGR, OR9K2, PPP2R3C, RPS6KA5, ZNF766

Column: 41467_2024_48953_MOESM6_ESM.xlsx-Table_S3-4-Unnamed_292
Genes (8): CCL3, EIF2B2, ERBB4, GRID1, IL2RG, MAPK7, OR2A42, PPP2R3B

Column: 41467_2024_48953_MOESM6_ESM.xlsx-Table_S3-4-Unnamed_293
Genes (8): CACNG4, CALML5, CCL2, ERBB2, MTOR, OR52N2, PTGIR, ZNF765

Column: 41467_2024_48953_MOESM6_ESM.xlsx-Table_S3-4-Unnamed_294
Genes (8): CACNG5, CCL1, CDC42, CRKL, EIF2B1, ERBB3, GRID2, OR51L1

Column: 41467_2024_48953_MOESM6_ESM.xlsx-Table_S3-4-Unnamed_295
Genes (7): CACNG6, FRAT1, GLP2R, OR52N1, PKM, YWHAQ, ZNF764

Column: 41467_2024_48953_MOESM6_ESM.xlsx-Table_S3-4-Unnamed_296
Genes (7): CSNK1A1L, EIF4E, FRAT2, IFNA21, IGF2BP1, OR52N5, UTS2R

Column: 41467_2024_48953_MOESM6_ESM.xlsx-Table_S3-4-Unnamed_297
Genes (7): FLT3LG, GZMA, MAPK1, MCL1, OR52N4, PPP2R2D, ZNF763

Column: 41467_2024_48953_MOESM6_ESM.xlsx-Table_S3-4-Unnamed_298
Genes (7): BAK1, E2F1, OPRK1, OR10W1, RPS6KB2, YWHAH, ZNF641

Column: 41467_2024_48953_MOESM6_ESM.xlsx-Table_S3-4-Unnamed_299
Genes (7): E2F2, HCRTR1, MAGI2, MAPK7, OR5D18, RPS6KB1, ZNF761

Column: 41467_2024_48953_MOESM6_ESM.xlsx-Table_S3-4-Unnamed_300
Genes (6): E2F3, GABRG1, ITGA5, NTRK2, OR5D13, PPP2R2C

Column: 41467_2024_48953_MOESM6_ESM.xlsx-Table_S3-4-Unnamed_301
Genes (6): APAF1, GIP, GSTT2B, KRAS, MAGI1, OR5AL1

Column: 41467_2024_48953_MOESM6_ESM.xlsx-Table_S3-4-Unnamed_302
Genes (6): EIF2AK2, GABRG3, ITGB1, NTRK1, OR5B3, STAT5B

Column: 41467_2024_48953_MOESM6_ESM.xlsx-Table_S3-4-Unnamed_303
Genes (6): EIF2AK1, GADD45B, ITGB6, NOS3, OR5D16, TSHR

Column: 41467_2024_48953_MOESM6_ESM.xlsx-Table_S3-4-Unnamed_304
Genes (6): EIF2AK4, GADD45A, HCRTR2, HDAC1, OR5B2, VWF

Column: 41467_2024_48953_MOESM6_ESM.xlsx-Table_S3-4-Unnamed_305
Genes (6): CHUK, GABRG2, GADD45G, LAMA3, OR5D14, PTPN11

Column: 41467_2024_48953_MOESM6_ESM.xlsx-Table_S3-4-Unnamed_306
Genes (6): ADCYAP1, EIF2AK3, IGF1, LAMA2, OR52E1, PDPK1

Column: 41467_2024_48953_MOESM6_ESM.xlsx-Table_S3-4-Unnamed_307
Genes (6): HDAC2, IGF2, OR2D3, P2RX7, PPP2R3A, TNFRSF1A

Column: 41467_2024_48953_MOESM6_ESM.xlsx-Table_S3-4-Unnamed_308
Genes (6): ITGB5, OR1B1, POMC, PPP2R3C, PTK2, ZFP69

Column: 41467_2024_48953_MOESM6_ESM.xlsx-Table_S3-4-Unnamed_309
Genes (6): CORT, LAMA5, OR2D2, PIK3CB, PIK3R1, PPP2R3B

Column: 41467_2024_48953_MOESM6_ESM.xlsx-Table_S3-4-Unnamed_310
Genes (6): GRB2, ITGB4, OR52E5, P2RX6, PIK3CA, YWHAZ

Column: 41467_2024_48953_MOESM6_ESM.xlsx-Table_S3-4-Unnamed_311
Genes (6): IL23R, LAMA4, NGF, OR52E4, P2RX5, ZNF519

Column: 41467_2024_48953_MOESM6_ESM.xlsx-Table_S3-4-Unnamed_312
Genes (6): HHIP, ITGB3, MTOR, OR5J2, P2RX4, ZNF517

Column: 41467_2024_48953_MOESM6_ESM.xlsx-Table_S3-4-Unnamed_313
Genes (6): EPOR, MGST2, OR52E2, P2RX3, TCIRG1, ZNF879

Column: 41467_2024_48953_MOESM6_ESM.xlsx-Table_S3-4-Unnamed_314
Genes (6): GLRB, HLA-DRA, LPAR2, OR5AC2, PPP2R2D, PTEN

Column: 41467_2024_48953_MOESM6_ESM.xlsx-Table_S3-4-Unnamed_315
Genes (6): BCL2, MGST3, OR52E8, P2RX2, RPS6KB2, THBS1

Column: 41467_2024_48953_MOESM6_ESM.xlsx-Table_S3-4-Unnamed_316
Genes (6): LPAR3, OR52E6, P2RX1, PIK3CD, RPS6KB1, ZNF878

Column: 41467_2024_48953_MOESM6_ESM.xlsx-Table_S3-4-Unnamed_317
Genes (6): CRH, IL2RA, LAMA1, LPAR4, OR2C3, ZNF514

Column: 41467_2024_48953_MOESM6_ESM.xlsx-Table_S3-4-Unnamed_318
Genes (6): LPAR5, OR1A2, PPP2R2B, PPP2R2C, THRB, ZNF510

Column: 41467_2024_48953_MOESM6_ESM.xlsx-Table_S3-4-Unnamed_319
Genes (6): CDC37, MGST1, OR6K6, PPP2R2A, THRA, ZNF630

Column: 41467_2024_48953_MOESM6_ESM.xlsx-Table_S3-4-Unnamed_320
Genes (6): DDIT4, LPAR1, NPY2R, OR1A1, THBS3, TRADD

Column: 41467_2024_48953_MOESM6_ESM.xlsx-Table_S3-4-Unnamed_321
Genes (6): IL2RB, MLNR, OR2C1, RASSF1, THBS2, ZFP82

Column: 41467_2024_48953_MOESM6_ESM.xlsx-Table_S3-4-Unnamed_322
Genes (6): GNG11, MET, OASL, OR51B2, PLG, ZNF749

Column: 41467_2024_48953_MOESM6_ESM.xlsx-Table_S3-4-Unnamed_323
Genes (6): GNG10, KRAS, NR3C1, OR6K3, THBS4, ZNF506

Column: 41467_2024_48953_MOESM6_ESM.xlsx-Table_S3-4-Unnamed_324
Genes (6): GRM2, OR5I1, PIK3AP1, PPP2R1B, RASSF5, ZNF627

Column: 41467_2024_48953_MOESM6_ESM.xlsx-Table_S3-4-Unnamed_325
Genes (6): GRM1, IL12B, ITGB1, MAPK3, OR6K2, ZNF746

Column: 41467_2024_48953_MOESM6_ESM.xlsx-Table_S3-4-Unnamed_326
Genes (6): FLT1, GRM4, IL12A, ITGB8, OR52D1, ZNF624

Column: 41467_2024_48953_MOESM6_ESM.xlsx-Table_S3-4-Unnamed_327
Genes (6): GRM3, ITGB6, MAPK1, OR9Q2, SKP1, ZNF623

Column: 41467_2024_48953_MOESM6_ESM.xlsx-Table_S3-4-Unnamed_328
Genes (6): BAK1, EDNRA, FLT3, OR9Q1, STAT5A, TNFRSF14

Column: 41467_2024_48953_MOESM6_ESM.xlsx-Table_S3-4-Unnamed_329
Genes (6): GRM6, HSP90AB1, ITGAV, OR2AK2, SKP2, ZNF621

Column: 41467_2024_48953_MOESM6_ESM.xlsx-Table_S3-4-Unnamed_330
Genes (6): EDNRB, ITGB7, LAMA3, NCOA3, OR51B6, ZNF620

Column: 41467_2024_48953_MOESM6_ESM.xlsx-Table_S3-4-Unnamed_331
Genes (5): GRM5, LAMA2, OR51B5, RHOA, ZNF860

Column: 41467_2024_48953_MOESM6_ESM.xlsx-Table_S3-4-Unnamed_332
Genes (5): CHUK, EDN1, FLT4, GRM8, OR51B4

Column: 41467_2024_48953_MOESM6_ESM.xlsx-Table_S3-4-Unnamed_333
Genes (5): CNR2, ITGB5, NCOA1, OR2B6, ZFP92

Column: 41467_2024_48953_MOESM6_ESM.xlsx-Table_S3-4-Unnamed_334
Genes (5): GRM7, IL15, LAMA5, MTOR, OR4F6

Column: 41467_2024_48953_MOESM6_ESM.xlsx-Table_S3-4-Unnamed_335
Genes (5): CNR1, IL13, ITGB4, OR2B3, ZFP90

Column: 41467_2024_48953_MOESM6_ESM.xlsx-Table_S3-4-Unnamed_336
Genes (5): INSL3, LAMA4, NCOA4, OR4F5, ZNF619

Column: 41467_2024_48953_MOESM6_ESM.xlsx-Table_S3-4-Unnamed_337
Genes (5): ITGB3, OR5H6, TSHB, VEGFC, ZNF737

Column: 41467_2024_48953_MOESM6_ESM.xlsx-Table_S3-4-Unnamed_338
Genes (5): INSL5, OR10K2, PTEN, VEGFD, ZNF616

Column: 41467_2024_48953_MOESM6_ESM.xlsx-Table_S3-5-Unnamed_2
Genes (668): AADAT, AARS2, AASS, ABCA2, ABCB1, ABCB4, ABCC4, ABCC5, ABCG8, ACAN, ACD, ACE, ACHE, ACLY, ACOT8, ACTB, ACTN4, ACTR3, ACVR1, ADAM17, ADCY1, ADH1C, ADH4, ADIPOQ, ADRB1, AGL, AGO4, AHCY, AICDA, AKAP13, AKR7A3, ALG9, AMN, ANGPT4, ANK3, AOC2, AP1G1, AP1S1, AP2A1, APAF1, APH1B, APLP1, APP, ARF1, ARFGAP1, ARFGEF2, ARHGEF12, ARPC1A, ARSA, ARSB, ASS1, ATF2, ATF3, ATG3, ATP1B3, ATP2B4, ATP5MG, ATP6V1E1, ATP6V1G1, ATP8B4, AVEN, AVPR2, B3GALNT1, B3GAT3, B4GALT3, BAD, BATF3, BBC3, BCAP31, BCHE, BCKDHB, BDNF, BIK, BMPR2, BRIP1, C1QC, C4B, C8G, CA13, CA2, CACNA2D2, CACNB2, CAD, CADM2, CADM3, CALCRL, CAMK2B, CAMK2D, CAP1, CAP2, CARD11, CASP8, CASP8AP2, CASP9, CAST, CAV1, CBS, CBX5, CCNA2, CCNB1, CCNB2, CCNH, CCR2, CCT4, CD164, CD4, CD40, CD86, CD8B, CDC25A, CDK18, CDKN1A, CDKN1B, CDKN2A, CDKN2C, CDKN2D, CDON, CDS2, CDT1, CDX2, CENPU, CERS4, CHAF1A, CHGB, CHIA, CHRM3, CHRNB2, CHRNB3, CHRND, CHUK, CKM, CLPS, CNOT6L, COL17A1, COL28A1, COL4A1, COQ5, COX8A, CPSF2, CPSF6, CPSF7, CPT1A, CPT1B, CR1, CREB1, CREBBP, CSF1R, CSGALNACT2, CSNK1A1, CTDP1, CTSA, CTSB, CUBN, CXCL10, CXCL8, CYB5A, CYB5B, CYB5R3, CYP17A1, CYP27A1, CYP27B1, CYP2A6, CYP2A7, CYP2W1, CYP3A4, CYP3A43, CYP51A1, DAXX, DCC, DCLRE1C, DCTD, DCTN6, DDIT4L, DDX5, DFFB, DGAT2, DICER1, DIS3, DLG1, DNM1, DNMT3A, DOK1, DRD1, DUSP5, DUSP6, DYNC2H1, DYNLL1, EDEM1, EDN1, EEFSEC, EGF, EGLN2, EGR1, EGR2, EIF2B5, EIF3A, EIF4A2, EIF5B, ELOVL1, ELOVL2, ENDOG, ENTPD1, EOMES, EPB41, EPHA6, EPHX1, ERBB2, ERBB4, ESRRA, ESRRB, EXOSC8, F11, F7, FAAH, FANCD2, FANCI, FARP2, FBXW11, FBXW5, FBXW7, FDPS, FECH, FEN1, FGB, FGF1, FGF10, FGF18, FGF6, FGF7, FMO1, FOXA2, FOXD3, FPGS, FUCA1, FUS, FZD1, FZD4, FZR1, G6PC1, G6PD, GAB2, GABBR2, GABRA3, GALNT8, GAMT, GBP7, GCA, GCGR, GDF15, GFPT1, GGT6, GINS2, GJA1, GJB1, GK, GLP2R, GLS2, GMPR2, GNA14, GNG13, GNG2, GPC1, GPR17, GPX1, GRHPR, GRIA2, GRIK3, GSK3B, GSN, GSR, GSS, GSTM3, GSTM5, GSTZ1, GTF2A1, GTF2F1, GTF2H1, GUCY1A1, GUCY2D, GUK1, GYS2, H2AZ1, H3-3A, H4C13, HADHB, HAL, HBA1, HBE1, HDAC1, HDAC6, HEMK1, HGSNAT, HLA-C, HLA-DRB5, HMGCL, HS3ST1, HSD11B2, HSD3B7, HSP90AA1, HSPA5, HSPA8, HSPA9, HTR7, HUS1, IDH1, IDUA, IFIH1, IGFBP1, IGFBP2, IKBKB, IL10, IL11, IL1A, IL1B, IL22, IL23A, IL4I1, IL4R, IL5, IL6, INPP4B, INSM1, INSR, IREB2, IRS1, ITGA1, ITGA10, ITGA3, ITGB1, ITGB2, ITGB6, ITPK1, IYD, JCHAIN, JUN, JUND, JUP, KCNB1, KCNF1, KCNJ10, KCNJ11, KCNJ15, KCNJ5, KCNK6, KCNMB1, KHDRBS1, KIF22, KIRREL2, KL, KLHDC3, KLRC3, KPNB1, KRT1, LAMA3, LAMB4, LCK, LEFTY2, LHB, LHCGR, LIG1, LMO2, LPAR2, LTB4R, LUM, LY96, LYN, LYPLA1, LYPLA2, MADD, MAGI2, MAN1C1, MAP2K1, MAP2K2, MAP2K3, MAP2K4, MAP3K1, MAP3K2, MAP3K3, MAP4K2, MAPK11, MAPK12, MAPK15, MASP1, MBD4, MBTPS1, MDC1, MDH2, MECR, MED1, MEF2A, MEF2B, MEF2D, MGAM, MIOX, MIP, MMP1, MMP14, MMP7, MOGS, MPI, MTAP, MTMR1, MUC5B, MX1, MYD88, NCBP2, NCF2, NCOA2, NDUFC2, NEDD1, NFASC, NFKBIA, NFS1, NGFR, NMNAT2, NNMT, NOS3, NOTCH1, NOTCH3, NPFFR1, NPM1, NQO1, NR1I3, NR5A2, NRAS, NRP1, NRP2, NSF, NTRK1, NTRK2, NUDC, NUP214, OAT, OCRL, OPN3, OPRM1, OR11G2, OR2L8, ORC6, OXTR, P2RY12, P2RY2, PAICS, PANK3, PANX2, PAPSS1, PATL1, PCNA, PDE4D, PDGFRB, PDHA2, PDIA3, PDP2, PDPK1, PDYN, PELP1, PEX19, PHC1, PHLPP1, PHOSPHO1, PHOSPHO2, PIGT, PIK3R1, PISD, PKLR, PLA2G12A, PLA2G2E, PLA2G4A, PLA2G4E, PLCL1, PLK1, PLK3, PNMT, POLA1, POLR2J2, POMC, PON1, PPARA, PPIA, PPIL1, PPP1CC, PPP1R12A, PPP1R14A, PPP2CB, PPP2R1A, PPP2R5D, PPP3R1, PRKAA2, PRKACG, PRKCE, PRKCG, PRKCH, PRKCI, PRKN, PRSS2, PSENEN, PSMD11, PTCH2, PTGFR, PTGIS, PTPN1, PTPN18, PTPN2, PTPRN2, PXN, QDPR, RAB1A, RALBP1, RANBP2, RASGRF1, RB1, RCVRN, RDX, REG1A, RELA, RFC4, RHOA, RIGI, RLN3, RNF43, RNGTT, ROBO1, RPL22, RPS6KA5, RPS6KA6, RPS8, RPTOR, RRM2, RUVBL1, RXRA, SAR1B, SDHD, SDS, SEC11A, SEC24A, SEMA4A, SEMA6D, SERPINB2, SET, SIAH1, SLBP, SLC12A2, SLC12A3, SLC12A6, SLC13A2, SLC14A1, SLC16A1, SLC22A5, SLC22A7, SLC24A3, SLC25A16, SLC25A2, SLC25A4, SLC26A1, SLC28A1, SLC2A12, SLC2A4RG, SLC30A8, SLC33A1, SLC34A3, SLC35A3, SLC36A2, SLC38A2, SLC39A1, SLC4A8, SLC6A19, SLC7A5, SLC9A3, SLCO1B1, SMAD3, SMAD5, SMOX, SMURF2, SNAP25, SNAPIN, SND1, SOX14, SPHK2, SPTB, SRC, SRD5A3, SREBF1, SRP19, SRP9, SRSF2, SSB, ST6GALNAC3, ST8SIA1, ST8SIA2, ST8SIA4, STAG1, STARD4, STARD5, STAT1, STAT4, STAT5B, STIP1, STK11, STRADA, STS, STX8, SULT1A2, SUPT16H, TAAR9, TACR3, TAP2, TAS2R50, TBP, TBX2, TF, TFAP2C, TGFB1, TGFB2, TGIF2, TGM2, TIAL1, TJP2, TKTL2, TLE4, TMOD1, TOP2B, TOP3A, TPH2, TPI1, TPM4, TRADD, TRB, TRHR, TRPC6, TSG101, TST, TUB, TUBB1, TYMP, UBC, UBE2B, UBE2C, UBE2H, UBE2I, UBL4B, UGT1A1, UGT1A10, UGT2A1, UGT2B11, UNC13B, USP7, USP8, VAC14, VAV1, VCAN, VDR, VTA1, WARS1, WEE1, WNT5A, WSB1, WT1, WWOX, WWTR1, XPO1, XRCC5, YARS1, YES1, YWHAB, YWHAG, ZBP1, ZEB1, ZNF287

Column: 41467_2024_48953_MOESM6_ESM.xlsx-Table_S3-5-Unnamed_3
Genes (853): AANAT, ABCA1, ABCB1, ABCB11, ABCC2, ABCC4, ABCC5, ABCG8, ACADL, ACADM, ACADVL, ACD, ACE, ACOT8, ACOX1, ACOX3, ACSL3, ACTN2, ACTN3, ACTN4, ACTR2, ACTR3, ACVR1, ADAM12, ADAM17, ADCY1, ADCY5, ADCYAP1, ADD1, ADH1B, ADI1, ADRB2, AGK, AGL, AGO2, AHCY, AICDA, AKR1C2, AKR1D1, AKT3, ALAD, ALAS2, ALDH1A1, ALDH1L1, ALDH2, ALDH7A1, ALG8, AMDHD1, AMN, AMY2A, ANGPT2, ANGPT4, ANK1, ANPEP, ANXA1, AOC1, AOC2, AOC3, AP1S1, AP2B1, APAF1, APBB1IP, APH1B, APLN, APOBEC3G, AQP9, ARF1, ARHGEF11, ARSB, ASS1, ATF2, ATIC, ATP1A4, ATP1B2, ATP1B4, ATP2A3, ATP5F1A, ATP6V0C, ATP6V1E1, ATP8B3, AVPR2, AXIN2, B3GALT5, B3GAT2, B4GALT4, BAD, BCAN, BCHE, BCKDHA, BCL2L11, BDNF, BET1L, BEX3, BIK, BMP2, BMP4, BMPR2, BMX, BRAF, C1QB, C5, C8A, CA1, CA12, CACNA2D2, CACNB3, CADM1, CADM3, CALCR, CAMK2B, CAMK2D, CAMK4, CAP1, CARD9, CARS1, CASP10, CASP8, CASP9, CASR, CAV1, CBX3, CCL25, CCNA1, CCNB1, CCNE1, CCNH, CCNT2, CCR1, CCR2, CCT3, CD151, CD160, CD163, CD3G, CD4, CD40, CD74, CDC25A, CDC25B, CDC45, CDC6, CDC7, CDK19, CDKN1A, CDKN1B, CDKN2A, CDKN2C, CDKN2D, CDON, CDT1, CEBPB, CELA3B, CERS5, CES1, CETP, CFD, CFI, CFLAR, CGB8, CHGA, CHRM1, CHRM4, CHRNA1, CHRNA2, CHRNA4, CHRNB2, CHST9, CHUK, CISH, CKM, CKMT1A, CKMT2, CMA1, CNOT11, CNR2, CNTN6, CNTNAP1, COL1A2, COL28A1, COL4A3, COPA, COQ3, COX5A, CPSF1, CPSF2, CPSF7, CPT1A, CPT1B, CR1, CREB1, CREBBP, CSF1, CSF2, CSF3, CSGALNACT1, CSNK1A1, CSNK2A1, CSNK2A2, CTDP1, CTH, CTSA, CUBN, CXCL11, CXCL8, CYP17A1, CYP1A2, CYP26A1, CYP27A1, CYP27B1, CYP2A6, CYP2B6, CYP2U1, CYP39A1, CYP3A43, CYP3A5, CYP4A11, CYP4F2, CYP7B1, DAB2, DAO, DARS1, DCC, DDC, DDX6, DEFB104A, DFFA, DFFB, DGAT1, DGAT2, DHH, DIABLO, DICER1, DIO1, DIS3, DLG1, DLG3, DNAH2, DNM1, DNM2, DNMT3B, DRD2, DTYMK, DUSP4, DUSP6, DUT, DYNC2H1, DYRK1A, DYRK1B, EDEM1, EDEM2, EDN1, EEF1A1, EEF2K, EGF, EGLN1, EGR1, EIF2AK2, EIF2B4, EIF3A, EIF4A2, EIF4A3, EIF4B, EIF5, EIF5A, ELL, ELOVL2, ELOVL5, ENDOG, ENPEP, ENTPD1, ENTPD4, EPHA5, EPHA6, EPHX1, EPO, EPYC, ERBB3, ERBB4, ESD, ESRRA, ETHE1, EXOSC7, F10, F11, F2R, F8A1, F9, FANCA, FANCL, FARP2, FAS, FBLIM1, FBXO3, FBXW5, FBXW7, FEN1, FGB, FGF1, FGF10, FGF17, FGF2, FGG, FKBP1A, FMO1, FMO2, FN1, FOS, FPGS, FRS2, FUT5, FZD1, G6PC1, GAB2, GABRA2, GABRA3, GADD45A, GALNT7, GAMT, GBP6, GBP7, GCG, GCGR, GFPT1, GFPT2, GGCT, GGT5, GGT6, GINS1, GJC2, GJD2, GK, GLB1, GLS2, GLYCTK, GMNN, GMPR, GNA14, GNA15, GNAI1, GNG12, GNG13, GNG2, GOT1, GOT2, GPD1L, GPD2, GPLD1, GPR18, GPR37, GPR37L1, GPX1, GREB1, GRIA3, GRK4, GSK3A, GSK3B, GSN, GSR, GSTM1, GSTM4, GSTO2, GTF2A1L, GTF2F2, GTF2H2, GUCY1A2, GUCY1B1, GUCY2F, GZMA, GZMB, H2AC14, H2AX, H2AZ1, H3-3A, HADHA, HARS2, HBA2, HDAC2, HDAC3, HDAC5, HES7, HEXA, HLA-A, HLA-DRB5, HMGCS2, HMOX1, HS3ST1, HS3ST3B1, HSD3B1, HSP90AA1, HSPA1L, HSPA8, HTR1F, HUS1, IDH1, IDUA, IFNA1, IFNA13, IFNA14, IGF1, IGFBP1, IKBKB, IL10, IL11, IL1B, IL1R1, IL1R2, IL2, IL3, IL4R, INPP4A, INPP5D, INSR, IRAK2, IRS1, ITGA1, ITGA10, ITGA4, ITGA5, ITGB1, ITGB5, JAG1, JUN, JUND, KCNB1, KCNG1, KCNH3, KCNIP3, KCNJ15, KCNJ6, KCNK7, KCNMB2, KEAP1, KIF23, KIRREL1, KIRREL3, KIT, KLB, KLF6, KLRC3, KPNB1, KRT1, KRT5, LAMA3, LAMB3, LARP4, LCK, LEFTY1, LHB, LIFR, LIG1, LPGAT1, LPIN1, LRP6, LRRN3, LSM11, LTB4R, LUM, LYN, MAN1A2, MANBA, MAP2K1, MAP2K2, MAP2K4, MAP2K5, MAP3K1, MAP3K3, MAP3K4, MAP4K2, MAPDA, MAPK12, MAPK13, MAPK15, MAPK8IP1, MAX, MB, MBD4, MBTPS2, MCF2, MECR, MED1, MEF2A, MEF2D, MEFV, MGAM, MLXIPL, MMP2, MMP3, MMP7, MMP8, MMUT, MOCS3, MPI, MRE11, MSN, MTHFD1, MTMR2, MTTP, MUC17, MVK, MX1, MYBPC2, MYC, MYEF2, MYH1, MYL2, MYT1, NAMPT, NCAM1, NCBP1, NCBP2, NCOA1, NCOA2, NCOA3, NFIX, NFYB, NKX2-2, NOD1, NOS3, NOTCH3, NOTCH4, NPFF, NPFFR2, NPM1, NPNT, NPY4R, NRG1, NRP1, NRP2, NSF, NT5C1A, NTRK1, NTRK2, NUDC, NUP210, NUP214, OBSCN, OCRL, OMD, ONECUT3, OPN5, OR2L5, OR2L8, ORC5, P2RX7, P2RY13, P2RY6, P3H1, PAICS, PAK2, PALS1, PANK2, PANK3, PANK4, PAPSS2, PARN, PARP4, PCSK1, PCYT1A, PDE6G, PDE6H, PDGFRA, PDGFRB, PDHA2, PDHX, PDIA2, PDPK1, PDPR, PDX1, PDXK, PGS1, PHLDA1, PIGS, PIGV, PIK3CA, PIK3CB, PIK3R1, PIK3R5, PIWIL3, PKLR, PLA2G2E, PLA2G2F, PLA2G4A, PLA2G4F, PLCD1, PLCH1, PLCL1, PLK1, PMM2, PNMT, PNP, PNPT1, POGLUT1, POLA1, POLA2, POLB, POLR2J2, POLR2J3, POLR3GL, POMC, POU2F1, PPIL2, PPP1CA, PPP1R12B, PPP1R14B, PPP2R1A, PPP2R1B, PPP2R3A, PPP2R5C, PPP3CC, PPP3R1, PREB, PRKAA2, PRKAB1, PRKACG, PRKCB, PRKCD, PRKCE, PRKCG, PRKCH, PRKCI, PRKCSH, PRLR, PROC, PSENEN, PSMB9, PSMD12, PSPN, PTGER1, PTGES2, PTGFR, PTGIR, PTGIS, PTK2B, PTPN1, PTPN11, PTPN13, PTPN2, PTPRA, PTPRC, PXN, PYGB, QDPR, QPRT, RAB3A, RAD51, RALBP1, RANBP1, RANBP2, RAP1GAP2, RAP2B, RASA1, RASGRF1, RASGRP1, RB1, RBSN, RBX1, RDH11, REC8, RELA, RFC1, RFC4, RFC5, RFXANK, RHEB, RHOA, RHOG, RIGI, RLN2, RNMT, ROCK1, RPA2, RPE65, RPL21, RPL22, RPL23, RPS6, RPS6KA1, RPS6KB2, RPS8, RPS9, RRM2, RXRA, RYK, S100A2, S1PR2, SDC3, SDHB, SDHD, SEC11A, SEC24A, SEC24C, SEMA3A, SEMA4D, SERPINB2, SERPINC1, SERPINE1, SET, SETD1A, SF3A3, SH3GLB2, SHC1, SHC3, SHH, SIRPG, SLC10A6, SLC12A2, SLC12A4, SLC13A3, SLC14A2, SLC16A1, SLC17A1, SLC20A2, SLC22A1, SLC22A4, SLC24A2, SLC25A1, SLC26A3, SLC27A2, SLC28A3, SLC2A11, SLC30A7, SLC33A1, SLC35A2, SLC35A3, SLC35B4, SLC36A1, SLC39A10, SLC46A1, SLC4A9, SLC5A7, SLC6A18, SLC7A6, SLC9A4, SLC9B1, SLCO2B1, SLIT2, SMAD2, SMAD3, SMAD4, SMAD5, SMARCC1, SMARCD1, SMUG1, SMURF1, SOAT1, SOX15, SP1, SPEN, SPHK1, SPHK2, SRC, SREBF1, SREBF2, SRP9, ST13, ST8SIA1, STARD5, STARD8, STAT1, STAT3, STAT5B, STIM1, STING1, STRADA, STRADB, STX16, STXBP1, STXBP3, SULT1A1, SUMO2, SUOX, SUPT16H, SUZ12, TAAR8, TAAR9, TACR1, TAF13, TAP1, TARBP2, TBCE, TBP, TBX1, TBX2, TCF7L2, TDO2, TESK1, TF, TFDP1, TGFB2, TGFB3, THTPA, TICAM2, TIMM23, TJP1, TKFC, TKTL1, TLE1, TLE4, TNFRSF11A, TNFRSF12A, TNFRSF13C, TPH2, TPI1, TPM3, TPO, TPTE2, TPX2, TRA, TRAF3, TRAF6, TRAPPC4, TRB, TRPC6, TRPC7, TSC2, TSPYL2, TUBB, TYROBP, U2AF2, UBC, UBE2D1, UBE2E1, UBE2F, UBE2H, UBE2I, UCK2, UGP2, UGT2A1, UGT2B10, UGT2B11, UNC13B, UNC93B1, USP7, VARS1, VDR, VPS37D, VWF, WNT5A, WNT5B, WRAP53, WWTR1, XK, XRCC3, XRCC5, XRCC6, YAP1, YWHAB, YWHAE, ZBP1, ZFHX3, ZNF285, ZNF287, ZNF473
